Gene lists read by software from the paper's tables and supplementary files (Rummagene). Names were converted to human gene symbols, whatever the organism studied; row order is not kept.

Genes (8): BMP2 CREB5 HAND2 PITX2 PRRX1 TBX3 TBX5 ZFHX3
Column: v1.xml-Table_1-Locus

Paper: PMC8315291
